Paper: PMC11168907
Gene lists read by software from the paper's tables and supplementary files (Rummagene). Names were converted to human gene symbols, whatever the organism studied; row order is not kept.

Column: TCA-15-1369-s001.docx-0-Gene_symbol
Genes (5): STX17, TMEM106B, STX12, STX4, TEX264
